Source: Rummagene, which extracts columns of genes from supplementary tables. Genes are given as human symbols even where the study used another organism, and not in the table's order.

Genes (72): BYSL, SLC26A11, FAM107B, EGR2, XCL2, NFKBID, CSNK2A1, TRIB1, LAMA2, NR4A1, EZH2, TIMM8A, IL23A, TRAF3, CSF2, CD109, RRP9, FOSL2, IL2, SPAG9, ZNF37A, C5orf24, PFKP, KCNK5, IFNG, N4BP1, EGR1, TNF, PIK3R1, CHSY1, NDFIP2, AGPAT3, IARS1, SLC43A3, AVPI1, FASLG, RGS16, CCL4L1, CD40LG, UBASH3B, IL22, CD200, BCL2A1, EGR3, KLF10, CCL3, IRF4, SFXN1, FIRRM, TRAF1, PKIA, EPOP, GEM, SEMA7A, TNFRSF9, IER3, LTA, CABIN1, NCS1, SLAMF1, UBAP2, MYC, VMP1, SLC3A2, FOSL1, IL17A, POU2AF1, ZNF331, CEPT1, TNFSF14, CNOT7, EBNA1BP2
Column: ppat.1007289.s014.xlsx-Total_Teff_0_h_vs_2_h-Gene_Name

Genes (1097): EVI2B, PGGHG, ZNF629, CHST2, MYADM, ATAD3B, IMPDH2, TOMM34, ARL4C, CAD, MPZL2, EZH2, U2AF2, TIMM8A, NHP2, PAM16, NUP62, SLC39A14, SCO2, NAT10, SETD3, XRCC5, NACC1, POLA2, PTER, IRS2, DNAJC21, TRIM62, TLDC2, MRTO4, SRSF5, CPM, TNFRSF13C, XPO5, NRGN, PPP2R5C, SCAMP3, VBP1, MRPL18, DRG1, DTD1, QTRT1, SCML1, PSMC5, TALDO1, LRRFIP1, SMS, FYN, LSM2, FARSA, TRUB2, MPV17L2, PUDP, NDFIP1, ATP5MC1, PSMD3, TOMM40, CALM1, CPSF2, RPL27, CCDC184, CSNK2A1, PSMA5, ULBP2, TXN, ZEB1, MRPS18B, PSMC3, MRPS26, CISD1, KEAP1, C16orf54, FABP5, TMED9, TSC22D3, ACSL6, EEIG2, GALM, MRPL3, ALG8, SERBP1, NUP37, ARRDC2, RNF185, LARS1, DDX1, XTBD1, SNX11, API5, BIN2, DUT, MED22, TAGLN2, HK2, ECHDC1, RGS2, CNOT7, SKI, ZFP36, RPP30, KLF6, HNRNPAB, FKBP4, NAGA, ZC3HAV1L, GPI, NUDT2, PELI2, MYBL1, CARM1, FERMT3, BOP1, CISD3, DCPH1, RPL26L1, PRADC1, CCND3, AUP1, TAMM41, PIK3IP1, ZBTB10, EFTUD2, SHMT2, APRT, AGMAT, PPP1CA, MRPL39, IQGAP1, MIPEP, SKP2, LAPTM5, PSMC4, PHB1, IL7R, EIF2B3, RBPJ, UCP2, MRPS34, HELLS, TRADD, MRPL51, TOR1A, IARS1, GTF2H5, VPS25, SEMA7A, PTPN6, PARP12, PDHA1, PRDX2, CRTAM, PARP8, RRS1, MRPL52, MAP7D3, NPM1, RAN, MDH2, TUBB, TXNDC5, STMN1, ZDHHC9, MRPL15, PFAS, GPR183, LRRC37A, TOMM6, TSN, CNDP2, PINX1, CCT7, FOSB, DHX34, CASS4, PDXP, PARP1, MCL1, PAXIP1, ITGA5, RPA2, LRPPRC, RPS27L, ITK, NDC1, MRM2, SAFB2, PTGES3, DYRK1B, GLRX3, COPS6, SF3B3, EIF5A, MSC, PDP2, USP7, PEX10, DCLRE1A, COMMD4, METTL13, UHRF1, CTNS, RNF125, SMCHD1, EMD, CCL4, DDIAS, FH, PSMB7, EPOP, RPF2, CNOT6L, NDUFAF4, BCR, KLF3, SAMD9, CDK2, ETS2, R3HDM1, UBE2M, STAT3, CCL3, DARS2, KDM2A, CXCR4, ELF1, TDP2, SAT1, SLC1A5, AVPI1, ACP1, RWDD2B, ATAD5, MRPL35, SUCLA2, NKD1, SNRPD3, AIFM1, TPPP, SHQ1, ARL4A, HLA-DRA, SFT2D1, RNF149, GINS2, SPDL1, RANBP1, SAMD1, DDX41, LUC7L, FANCG, DESI1, NOLC1, DDX39A, NOP10, MATR3, EIF2B5, ACLY, ARHGDIB, CCT5, TCF25, HSPD1, BTBD19, IL2RG, CYC1, HBB, ZNF234, TP53, MCTS1, MRPL37, RNASEH2A, GLO1, ERO1B, CX3CR1, ANP32A, HOPX, POMP, RPS27, BCL2L1, COA4, PNPO, G6PC3, NR4A2, MARS2, SHPK, VDR, SAE1, CCT8, COA3, MANF, MCM5, PTBP1, SEH1L, NOP2, DAD1, MRPS2, TRAP1, ITPA, DHODH, PES1, HMGA1, IPO5, ZMYND19, TUT4, VDAC1, SLC31A1, CSTF2, UTRN, RANBP2, THEMIS, PSMG3, NIFK, ZNF652, RRP9, CYTH1, POLR3K, PYCR2, CCNA2, HTATIP2, FAM216A, TRAPPC2L, DENR, AATF, ENO1, SET, UTP14A, MYLIP, PDCD11, EPRS1, DPH2, RARS1, POMGNT1, CD53, NDUFAF1, PSMD4, HADH, RAB3GAP1, ZWILCH, PSMD2, SAMM50, TRMT61A, PKM, RPS24, PSMA7, MRPS12, SDF2L1, MGME1, RNASET2, IRF8, PLAAT4, TNFSF14, NOP56, ALDH18A1, TTC4, ABCA7, GDI2, PHF1, SNRPE, YARS1, CSE1L, FNDC9, ELOC, LTBP3, PGAM5, WDR3, NUDT1, CD55, DNAJB6, LRRC42, NPM3, HRH2, POLR1A, TSLIG3A, PGD, CPSF3, MTAP, ECHS1, ADGRE5, CD44, ALG3, PHB2, SYNE2, ALDOA, TNFRSF21, MAGEF1, PARN, HIPK1, SLC38A5, LONP1, B4GAT1, NDUFAB1, NUDC, L3MBTL2, NDUFAF8, MSH2, MTCH2, CCT6A, ASNS, KIF2A, WHRN, TXNIP, GMNN, RFC3, ARRDC3, GPR180, TPX2, SCFD2, TSC22D2, ZDBF2, CLPB, CSF2, GNAS, AK4, IFNG, H2BC21, ORC5, BACH1, VARS1, LANCL1, CD109, PRKDC, BDH1, NSUN5, TOP2A, IFRD2, SNUPN, ALAS1, SFXN1, ZNF331, SERPINE2, UTP20, LYPD3, GLG1, MRPL16, MKI67, TRIP13, TXNDC17, CISH, PBXIP1, CD200, DDB1, UQCRC1, CCNF, INPP5F, PDE4B, CSF1, NQO2, PSMB3, TAP1, CLTC, MAL, EIF5B, POFUT2, MRPL28, PSMB1, PTPN7, CARS2, THOP1, JUNB, SNRPF, FAHD1, DFFA, ZNF367, ISOC2, DPP3, PAICS, SLC2A3, EFHC2, MRPL4, AGPAT4, STOML2, MBP, ERCC1, NFKB1, PLAGL2, ORC1, IL2, NUP188, MPZL1, WBP4, EIF2B1, HDHD5, LYAR, ZNF831, OFD1, TC2N, FBXW7, AHSA1, EIF3B, TRIM27, SENP3, RBFA, JAML, FAU, PPM1G, CDK5, PSMB5, SKIL, FAM174C, HDLBP, CKS1B, CBX1, CDCA7L, DNAJA3, PFDN4, XPO1, SARAF, GFI1, GAPDH, SPON1, CBX6, CEBPD, MICAL2, MIEF1, CD320, IDS, PDE4D, IPO11, GPATCH4, COA7, NDUFA8, SRD5A3, RBM19, PSMG1, PCNA, PYM1, CHPF, SLBP, LAPTM4B, HACD3, TCF7, YWHAZ, GPAM, UBL4A, ELAC2, CD69, POLA1, FTH1, RPP40, KCNK5, TXLNA, NDFIP2, TPI1, UPF3A, SGPL1, APEX2, CSNK2B, FOS, SCCPDH, MAPKAPK3, BCL2A1, ZNF146, SDC4, TYW3, REXO4, SLFN5, USP16, GNG5, NOL10, ZFP36L2, CAPRIN1, BRIX1, PHLDA2, UQCC1, IL1R2, GCSAM, GEMIN6, LCK, PPIF, JUN, UCK2, TSR1, INTS13, EIF1B, CCT3, SLC43A3, FAM89A, HSPB1, MED17, ATP1A1, TNFRSF9, EXOSC1, KARS1, ATP5F1C, SNRPA, WDR77, ABCD3, SRSF1, C11orf98, CYSLTR2, ADK, ZMPSTE24, TNFAIP3, NME1-NME2, AP1S1, TMEM69, MYO19, IFT25, GART, KPNB1, RPAP1, PER1, PHETA2, APEX1, TMEM216, ZNF165, PLEKHA1, YME1L1, ALYREF, EMC1, PAFAH1B3, S1PR5, PSMB2, LACTB2, IL1A, SLC29A1, TTLL12, ACOT7, PFKP, FEN1, PA2G4, DDX60, AARSD1, JMY, DHRS3, JMJD1C, PCBD1, ACSBG1, CDK17, CRIP2, PSMD6, PRMT1, TRIM22, GOT2, BTN3A1, SNRNP40, MYBL2, METTL2B, SPTBN1, CRIP1, KNOP1, PSMA1, PSMD11, CDKN1B, ANAPC11, ASB2, TUFM, EBNA1BP2, CDK6, LAGE3, SPOUT1, PNPLA2, YPEL5, NUP43, TMEM165, MORN3, UNG, HSP90AB1, NR4A3, MRPS35, MCM7, TIMMDC1, MCM2, PABPC1, GINS4, SRXN1, GFUS, PITRM1, C5orf22, VIM, MPDU1, ADHFE1, ASB8, CREBRF, BICDL1, ATPAF1, CCDC86, SDHB, SUPT16H, LRP8, FANCE, SCML4, H1-0, NOP16, SFXN3, CD82, NUDT21, DDX3X, SNRPC, HSD17B10, N4BP1, PRELID1, SESN3, YRDC, LZTS3, STT3A, PDCD4, F5, TFRC, ECE2, BEND3, E2F1, BLVRB, PPP1R14B, HEATR6, TUBA1B, PGAM1, PSMD8, IDH3B, NSFL1C, CBR4, FGL2, SMIM30, LAS1L, ITPKB, AKAP13, CYFIP2, LAMTOR5, SLC9A9, THYN1, MRPS7, POU2AF1, TNFRSF18, MRPL24, DKC1, CYB5A, PNRC1, TFB2M, MRPL17, RPL7L1, MRPS23, SFXN4, ANKRD36, ELAVL1, ILF2, NOC3L, CA5B, TDP1, ERAL1, RGS1, CLK1, RFC2, GNL3L, CLPP, AK2, ARPC5L, MTHFD1L, KCNN4, STK4, KNTC1, PSMB6, LAG3, LSM4, ERCC4, MCM4, EED, ARHGEF1, KAT6B, GLIPR1, CREBBP, HLA-B, NRBP1, ZBTB32, SRM, RAD18, TUBA4A, NCAPD2, COLGALT1, LMNB2, TIMELESS, BAZ2B, PPAT, CASP8, KIF11, ANXA1, SLC27A4, MRPL48, THG1L, TIPE2, FARSB, FRY, TRIB2, NUTF2, SNRPD1, RALB, SMG9, IRAG2, DCPS, GPCPD1, FOSL2, AFG3L2, COX5A, PSMA2, VRK1, C8orf33, CDCA7, ATXN7, CYP27B1, DHX15, FYB1, CCT2, UTP6, GABARAPL1, CHCHD1, DNPEP, DDX5, COPRS, PSMD13, RNF139, PRDX4, TRIM69, OSBPL7, RXYLT1, ATIC, RAP1GAP2, CBR1, PRIM1, TMEM229B, ALDH1B1, TFAP4, AHRR, PDCD5, TRIB1, NR1D2, FXYD5, MTMR2, MTFMT, SCD, PRDX3, CEP85, NOP14, NDUFA7, GNPDA1, PAK1IP1, DDX23, BRI3BP, GSTP1, ITGA4, CCNL1, MRPL20, PTGFRN, HINT2, POFUT1, TPRG1, RAB33A, TMEM63A, AHNAK, PHLDB2, CDC123, LTA, UTP11, PPIL1, COQ3, STAT4, AQP3, HNRNPM, HDGF, GMPS, COMT, SND1, SLC19A1, TOMM5, TENT5C, BAZ1B, NDRG1, TYMS, GPBP1L1, FTSJ3, GFM1, DCAF12, GSR, BOLA3, IQCN, MED25, DHFR, SLC25A19, ABCF2, ADRB2, GEMIN5, NFE2L2, CLUH, SLC43A1, TRANK1, POLD2, IER3, TBL3, IRAK1, EMG1, MBOAT7, ACOT4, TTF2, IL2RA, APOL1, ABHD17A, RIPOR2, RTCB, RRP7A, TGFB1, UNC50, DNAJC18, OASL, DOCK8, ITGAM, MCM3, EEF1B2, CMSS1, BLM, JUND, TIMM13, CCL4L1, PTPN4, LIMA1, TRMT1, NECAP1, DUSP1, AARS1, MRPS18A, HDDC2, IFIT2, DYNLT4, ARHGAP9, RORA, GNPAT, UBQLN4, PSMC3IP, ATP6V1C1, POP7, ISG20, HGH1, COX17, PDSS1, SIGMAR1, SORL1, DRC9, LMNA, NATD1, SMARCA4, CORO7, BCL9, HUWE1, SDCBP, BTBD2, PGAP1, NUP133, B2M, CDC14A, KLHL24, DCTPP1, TNFRSF4, PNPT1, NDUFAF2, WDR46, FLVCR1, FOXP3, TFDP1, WIPF1, CHD2, DUSP8, MRPS27, UQCRQ, DHCR24, KLRB1, IPCEF1, CTNNBL1, NUP155, PLA2G12A, NOC2L, IL1R1, PLAC8, ANKH, USP3, TIPARP, FDPS, COX7A2, PSMD7, PPP5C, AXIN2, MAN1C1, TMEM201, RGS16, SRRM2, GMDS, PDP1, RCL1, MRPS16, TBCA, CCDC124, ZBED2, HSPA4, NUCLEOLIN, MRPL58, WDR76, MYOM2, HM13, CTPS1, CYSLTR1, RPS19BP1, MRPL12, PPP1R15A, TENM1, NFKBIZ, NCOA5, PFDN6, PSMB10, BYSL, PUS7, CCT4, EIF1, ZBP1, POLR2H, PRDX1, NEFH, TRAF1, STRBP, S100A4, IRF1, UBC, KDM3A, MRPS5, C1orf21, GCNT4, EIF4EBP1, MXD4, TCF19, ETFA, WDHD1, HNRNPC, PRMT5, NFYB, SLC25A15, VPS37B, BTG1, STIP1, PPIH, FANCD2, ESR2, HRAS, TP53INP1, PUM3, RAD23A, POLR1B, PLD6, CLC, TNF, TIMM10, PDE3B, IRF4, EIF6, SLC35F2, KDM1A, AUTS2, PRPF19, BATF, POLDIP2, LYPLA1, ADA2, TACO1, RAP1B, C11orf24, SPTAN1, SUPT5H, COPG2, NDUFS6, THOC7, LARP4, SQOR, RABEPK, C1orf162, KLHL3, RPP25, HNRNPUL1, P2RY10, PTPRC, RASGEF1B, SSRP1, FKBP1A, SYNM, SLX9, MPP7, RNF167, CREM, PRIM2, IVNS1ABP, IL10RA, GZMA, METTL2A, WARS1, TOB1, ATAD3A, AHCY, EPHA4, TTC5, MAD2L1, H2AZ1, CCL22, HLA-E, WDR12, ABCC4
Column: ppat.1007289.s014.xlsx-Total_Teff_0_vs_24_h-Gene_Name

Genes (966): TMEM101, TMEM273, POFUT2, IL18RAP, PRPF19, SLC9A7, AHRR, MGST2, FBXO5, GEMIN6, VPS25, YME1L1, GADD45B, FAHD1, SLX9, TTF2, EPHA4, AIFM1, PBXIP1, IL2RA, GABARAPL1, RGS1, DUSP2, BRCA2, FSIP2, PLEKHA1, RAP1B, FHOD1, TSPYL2, MRPS12, PHB2, CCT5, NUDT2, NCAPH2, SND1, NUDCD2, IPO5, RANBP2, PSMG3, RASSF5, PLA2G12A, THOP1, ATPAF1, SDHAF4, PIK3IP1, PAK1IP1, MIEF1, PSMG1, XPO1, B4GAT1, FDPS, NR4A3, ELAC2, JUN, CXCR4, TCEANC2, SPDL1, NDRG1, MBOAT7, EML4, CYSLTR1, ITPA, MRPL28, JAML, PARN, JMY, RPS6KA1, SMARCB1, ACTA2, MSH2, RHOH, WDR77, DMAC1, SULT1B1, U2AF2, SMG9, MXD4, DNAAF2, PMVK, FBXL19, PRC1, HLA-B, GMFB, STAT3, KDM2A, PHETA2, ANXA1, DHCR24, TNFRSF13C, CNOT2, PAFAH1B3, RAB33A, TRUB2, ZBP1, PPAT, CA5B, GNAS, COPG2, TP53INP1, BNIP3, WDHD1, ORC1, CLK4, GPR52, CDC14A, RPRD1A, DUSP1, PUS7, KDM6B, ZBTB32, TPM2, LAPTM4B, TAGAP, SEPHS2, CKS1B, TOMM34, CBR4, BLM, CD44, TMEM243, CFAP54, PCLAF, PDCD4, ERRFI1, EPOP, LMNB1, NDFIP1, HSPH1, LMNB2, CRY2, TDP1, LAGE3, COA4, BLVRB, TIMMDC1, SOD2, UBE2D3, MRPL52, LIMS1, SDC4, CPM, ANXA6, CARS2, STK4, MRPL37, MRPS34, STAT1, ZNF282, HEATR6, MRM2, ATP2B1, MICAL2, NINJ2, FOXP3, MYBL2, BDH1, CFH, FAM89A, RANBP1, TUBA4A, CNOT7, KEAP1, TCF19, SLC38A2, SESN3, PLGLB1, NHP2, UTRN, H2AX, HEMK1, AK4, RINL, IL1A, PPP1R15A, SSRP1, PSMB10, PMEPA1, H1-0, PDCD11, NKD1, DNAJC18, NFKB1, AUTS2, ALDOA, TXLNA, IGFBP3, SCML4, SIGMAR1, STRBP, NOP14, RAP1GAP2, SLC29A1, DNAJB1, CD109, CD69, SPN, ERO1B, PSMD8, NR4A2, FOSL2, ANKRD28, ZFP36L1, C16orf54, FSCN1, PCMTD1, ZNF267, HADH, SKI, NACC1, VARS1, STIL, CYTH1, TPD52L2, ETS1, SLC35F2, MRPL16, CD320, MSC, PLCL1, CCR6, GALK1, POLR2H, ERAL1, PTPN7, SUCO, BOP1, AHNAK, DFFA, HERC1, CALM1, CTNS, HIRIP3, IRS2, MBOAT4, PTPRK, FABP5, KCNAB2, HNRNPA2B1, PPP1R14B, DCAF12, FAM222A, TNFAIP3, RPP30, ALYREF, ZBTB10, POFUT1, MPZL1, TIPE2, CNOT6L, LAG3, APOL1, FLVCR1, PIK3R1, EZH2, MED25, DPYSL2, ATIC, TP53, LSM2, EFTUD2, LGALS1, TUBA1B, LYPLA1, CKAP5, ZDBF2, PRDX3, DDX3Y, PHF1, NME1-NME2, MYO1C, CCT7, ETFB, ZFP36, POLDIP2, SORL1, MYL6B, MRPL4, NCAPD2, CENPH, MTCH2, LCK, BCAS3, PRDX1, RPLP0, DDX23, RPS27L, HM13, APOBEC3C, UBE2T, ESR2, DDX41, POLA2, SKIL, CBLN3, TPM4, TENT5C, CTSH, VIM, MCM7, RGS2, NEFH, METTL26, PUDP, CYRIB, ANAPC11, VDR, OSBPL10, TTLL12, RPA2, HRH2, NUP155, METRNL, WDR3, CDK17, MRPS18B, NAP1L1, HELZ, GALM, SOX12, GOT2, STING1, ZC3HC1, CBR1, PARP1, CPSF2, IL1R2, DTYMK, KNTC1, PPP2R5C, RNF167, IVNS1ABP, AP1S1, NAGA, HDHD5, CPSF3, METTL2B, ARHGEF7, SCAMP3, CPAP, ADAMTSL4, APEX2, IDS, CLK1, HIVEP2, FKBPL, TAP1, SLC31A1, AXIN2, G6PC3, NECTIN1, SPATS2L, BTBD19, LAS1L, GPI, MTFMT, PPIF, MRPL17, TUBA1A, KCNN4, TRAP1, CISD3, ITM2C, PPIL1, TMBIM1, CELSR3, PGAM1, CAD, KIF2A, MRTO4, CDK2, PA2G4, ADGRE5, PTGFRN, ITM2B, PTPN6, SYNE2, ZMYND19, PGD, ITPRIP, C11orf24, DROSHA, PDP2, ITK, KLF2, HSPB1, PNRC1, IRF4, MYO19, DKC1, POLR1A, CPPED1, COX5A, INCENP, AP2S1, HLA-DRB5, FAM107B, ARL4C, FH, CCND3, NLRP1, ALAS1, BIRC2, PRELID1, SPC25, PHF19, PPP1CA, SLC19A1, MAD2L1, KLRB1, MRPS26, GM2A, PKP4, DHRS3, SUPT16H, ZNF165, CORO1A, FEN1, H2BC21, GNPDA1, LYPD3, TFDP1, ZC3HAV1L, HK1, ATAD5, HMGA1, SMS, FKBP4, PRADC1, PAPOLG, TPT1, BAX, MEAK7, PARP8, CDC20, SLC1A5, CARHSP1, CMSS1, TSC22D3, MPV17L2, TCF25, PRKDC, MAP7D3, BACH1, NUDT1, NEU1, COMMD4, UBR4, ATP8B3, MCL1, VPS37B, KIF11, BUB1B, LIMA1, UBAP2, TXN, UBL4A, EIF1, RRP9, CLPP, NTAQ1, IRF1, NNT, SNRPC, MCM3, HILPDA, SARAF, GAMT, WDFY2, GLIPR1, NRROS, TXNDC5, EBNA1BP2, TRIB2, TFRC, PRDX5, USP18, SQOR, CHST2, RIPOR2, UNC45A, COA3, QTRT1, PEX26, IARS1, RALGAPA1, PTTG1, AK2, IFNL1, DCTPP1, ACTN1, DYRK1B, DTD1, SERAC1, BRI3BP, POP7, CCDC86, CHORDC1, F5, RTCB, CNDP2, CREBRF, TSC22D2, UQCC1, CAPZA1, KIAA1671, MYBL1, LAP3, TRIM25, MAD2L2, RBFA, LAT2, DDIAS, NQO1, MRPL35, TSPO, ITGA5, RAB3GAP1, RASGEF1B, MCUR1, IRAK1, LSM4, ZDHHC11B, TALDO1, IPCEF1, SPINDOC, IFRD1, GRN, PSPH, IER3, IQCN, TFAP4, BYSL, TYMS, GEN1, RCC1L, GNG2, HGSNAT, NUP43, MRPL39, PTPN4, PRIM1, JAK1, TIMM8A, SAE1, TIPARP, HK2, MPP7, MRPL12, MIF, NFKBIZ, CSF2, AKAP13, PFDN6, UQCRC1, YWHAZ, NDC1, RPL26L1, HLA-DRA, MCM4, CDK5, FAM177A1, ELAVL1, CBX1, BFSP1, CCL5, SRM, DENND4A, INPP5B, KPNB1, PDE4B, SRRM2, RPS24, ERCC4, LONP1, SOX4, RGCC, BMAL1, POLD2, SNAPC2, FSD1, COA7, FTH1, MYLIP, PITRM1, PIK3R2, DCPH1, DLD, FANCD2, TPX2, ELMO3, HPRT1, TXN2, TPI1, WHAMM, ODF2L, FOXM1, BCLAF1, CSRNP1, USP16, CDC123, CSF1, PSMB3, ABCA1, SLC25A15, CARD19, SLC24A1, TNFRSF8, RNASEH2A, PRICKLE3, MRPS5, PSMB5, EIF4EBP1, PSMD4, BRD1, AVPI1, HMGB3, KHSRP, METTL13, LAPTM5, POLR3K, STOML2, PGP, TCEAL9, MAPKAPK3, SHPK, ECE2, MATR3, DOCK8, HDLBP, CHPF, HAVCR2, SCAF11, LACTB2, XPO5, PRXL2A, SACK1D, TCF7, RAD18, MBP, PRIM2, WARS1, NARF, SLC30A1, CYC1, TACC3, CARM1, WIPI2, TOP2A, SCD, CLC, C4orf46, PAXIP1, CYRIA, GPR180, MICU2, MX1, COPRS, PPP5C, PRR11, RALB, TUBB, GLMP, GSDME, APEX1, KLF6, SRSF5, CIITA, TIMM13, CCNL1, BST2, PPIH, P2RY10, SMIM30, PHLDA2, FANCE, ACACA, CENPF, TC2N, PFKP, ENO1, MAGEF1, TXNDC17, TKT, EDRF1, TCP11L2, ARRDC3, TRIP13, IRAG2, BIRC3, DNPH1, MCM2, FKBP1A, GEMIN4, CDCA7L, DYNLT4, EIF6, WHRN, NUP37, CDKL5, PELI2, PRDX2, FXR1, ALDH18A1, PYCR2, DCPS, SPIN4, TIMELESS, CUL7, BTG1, ATP5MF, DNAJA3, DCLRE1A, NDFIP2, ARHGDIB, TXNIP, PKM, PDZD4, PLCH2, EIF2AK2, MKI67, ARL4A, NFE2L2, CYFIP2, MRPL48, ITPKA, NIPSNAP1, YPEL5, RASA3, CDKN1A, H2AZ1, GINS2, MRPL27, SPAG5, OSM, POLR1B, MCM5, FOSB, KPNA5, PABPC1, RGPD5, ZBTB18, UBAC1, PGAM5, STIP1, GNLY, CREM, FMN1, PPM1G, PSMB8, TOMM40, CLPB, ZEB2, GPCPD1, PDE4DIP, TRIB1, HSP90AA1, KLF12, TRMT61A, PTGER4, CST3, WDR76, STT3A, SLC28A3, NR1D2, IMPDH2, STXBP1, ETFA, ADA2, TPRG1, KCNK5, SLC4A2, AKR7A2, NKG7, AHCY, CCDC85B, SCCPDH, PSD4, RAD23A, USP3, ALG8, CYBC1, NDUFAF1, MYADM, NSD2, ARAP2, RFX5, KLRD1, ATP5F1C, ASB8, COMT, VPS13D, FOXP1, OAS2, CD70, PALLD, ITPKB, RACGAP1, SDCBP, HDGF, TNFRSF9, GUSB, GLRX5, RNF139, PGM1, SP140, CCNA2, SRSF7, ZNF331, IFI35, AGPAT4, NCAPG, SEH1L, DNAJC17, DUT, POU2AF1, E2F2, ELL2, NUP62, IL22, CISH, PSMD13, GZMK, HGH1, RPP25, GAPDH, DARS2, UHRF1, ADRB2, PRMT1, DDX47, AARS1, BCL2L1, PTPRC, FYN, CCDC124, MPST, IL7R, STAT5A, SECTM1, DHTKD1, PER1, RRP7A, PLA2G6, DHFR, TMCC3, ERI1, REL, RASGRP2, IFT25, ZFP36L2, BICDL1, RARS1, C1QBP, PCBD1, FANCG, HIPK1, FGFBP2, CCL3, MSH5, TGFB1, PATJ, ADISSP, NR4A1, CHCHD1, PFN1, UCK2, KLF3, LDLRAP1, GBE1, MIER1, CSNK2A1, ADK, LDHB, HELLS, SLC43A3, SACK1H, PCNA, NOL4L, ALDH1B1, IL6R, LTA, ZBED2, PHLPP1, IRF2, E2F1, DESI1, ARPC5, PAICS, GCNT4, CX3CR1, SATB1, PRDX4, WDR26, SMAD7, RFC3, KTN1, AMZ2, EED, ZWILCH, IDH3B, HIKESHI, RDH10, YEATS2, N4BP1, FBXO6, RTL5, PDP1, STMN1, RFC2, ATP1A1, RORA, PDXP, LARS1, TAGLN2, TREX1, NDUFAB1, RFWD3, NSFL1C, CDCA7, KLHL24, DDX3X, ARRDC2, ZNF367, IQGAP1, SIT1, PSMD3, RAPGEF6, ISOC2, TMEM216, GSTP1, JMJD1C, SLC39A14, ANP32A, SLC2A3, MDH2, MED18, LEPROTL1, FERMT3, ZHX2, GART, GZMH, YIF1B, DDX5, KLF11, GPR183, DDX39A, TCEA3, FOS, GSTO1, NDC80, MRPS2, VAV2, FAM216A, PTBP1, SMCHD1, SPTAN1, BTG2, ECI1, NR3C1, ECHS1, ZNF471, ATAD3A, SAMD1, NANOS1, DPP3, HINT2
Column: ppat.1007289.s014.xlsx-Total_Teff_0_vs_96_h-Gene_Name

Paper: PMC6166982 (part 2 of 2)
